Gene lists read by software from the paper's tables and supplementary files (Rummagene). Names were converted to human gene symbols, whatever the organism studied; row order is not kept.

Genes (15): ALDH1A1 ANKRD30A ATP9A BLVRA BMAL2 CD79B EOMES IDH2 LHX2 MSC SEMA4C SERPINA9 ST14 STING1 TCL1A
Column: 41598_2021_Article_81000.nxml--Unnamed_0
Caption: To further characterize gene expression in KIS-**1**  List of most significantly up-regulated and down-regulated genes in KIS-1 versus RAJI cells as determined by RNA-seqIGHMIGHV3-21ST14CD79BTCL1AIGHV1-69IDH2SERPINA9IGKV3-20IGHG1SEMA4CALDH1A1ATP9ABLVRAARNTL2MSCTMEM173EOMESLHX2ANKRD30A

Genes (1357): AAGAB AAK1 AARS1 ABCA7 ABCB10 ABHD14B ABR ABTB2 ACAD10 ACADVL ACAT2 ACBD6 ACIN1 ACLY ACO2 ACTB ACTG1 ACTR1A ACTR1B ACTR3 ACTR6 ADAM19 ADAM8 ADAMDEC1 ADAR ADCY3 ADCY9 ADD2 ADGRE5 ADISSP ADO ADPGK ADRA1B AEBP2 AEN AFF1 AFG3L2 AGPAT5 AHCY AIFM1 AKAP12 AKAP13 AKAP6 AKNA AKR7A2 AKT1 ALAS1 ALDH16A1 ALDH1B1 ALDH1L1 ALDH9A1 ALKBH1 AMD1 ANGEL1 ANKLE1 ANKRD13B ANKRD27 ANKRD28 ANKRD30A ANKRD30BL ANKRD36 ANKS6 ANKZF1 ANO9 ANP32E ANXA6 AP2M1 AP3D1 AP5B1 APBA2 APEH APEX1 APH1A APLP2 APOBEC3C APOBEC3F APOO AQR ARB2A ARF1 ARHGAP17 ARHGAP27 ARID3B ARIH2 ARL1 ARL14EP ARL6IP1 ARL6IP4 ARL6IP5 ARMH1 ARPC2 ARPC5L ARPP19 ASAH1 ATAD3B ATF5 ATG16L2 ATG5 ATL2 ATL3 ATP10A ATP1B3 ATP2A3 ATP2B4 ATP2C1 ATP5F1B ATP5PD ATP6V0C ATP6V0E1 ATP8A1 ATP9A ATXN7L3 B2M B4GALNT3 B4GALT1 BCL7C BDP1 BECN1 BHLHE40 BIRC5 BIRC6 BMF BMP2K BMPR1A BNIP2 BRAT1 BRCA2 BRI3 BRME1 BROX BSG BTBD1 BTF3 BUB3 BZW1 C21orf91 C2orf68 C5orf24 C5orf34 CAAP1 CABIN1 CAGE1 CALM1 CALM3 CALR CALU CAMTA1 CANT1 CANX CAPN1 CAPN15 CAPRIN1 CAPZB CARMIL2 CASP7 CBR1 CBX4 CBX5 CBX6 CCDC43 CCDC51 CCDC71 CCDC90B CCHCR1 CCNB1IP1 CCND2 CCND3 CCR7 CCT2 CCT3 CCT6A CCT7 CCZ1B CD164 CD22 CD320 CD38 CD40 CD58 CD99L2 CDC25C CDC27 CDC40 CDC42 CDC42SE1 CDC6 CDC7 CDIN1 CDK1 CDK15 CDK19 CDK6 CDKN2A CDV3 CEBPG CEP152 CEP170 CEP57 CERS2 CERS4 CFAP251 CFAP77 CFL1 CHCHD3 CHD3 CHD4 CHD8 CHERP CHPF2 CHRNA6 CHSY1 CHUK CIITA CISD3 CITED2 CLASRP CLHC1 CLK3 CLPB CLPP CLPX CLTA CMTM7 CNDP2 CNOT1 COBLL1 COMMD10 COPA COPB1 COPE COPS2 CORO1A CPNE1 CPSF1 CR2 CREB1 CRELD2 CRK CRKL CRTAP CSDE1 CSE1L CSK CSRNP1 CTC1 CTDP1 CTDSP2 CTH CTNNBIP1 CTSB CTSS CXCR4 CXXC1 CYB5B CYBC1 CYRIB DAP3 DCAF8 DCXR DDB1 DDHD1 DDOST DDX11 DDX17 DDX18 DDX21 DDX3X DDX41 DDX5 DDX54 DENND1C DENND3 DENND4A DENND4B DENND6A DERL1 DESI1 DGKQ DGLUCY DHCR7 DHFR DHTKD1 DHX15 DHX30 DHX35 DHX9 DIDO1 DIP2B DKC1 DLAT DLG2 DLGAP5 DLST DMAC2L DNAH7 DNAJA2 DNAJC12 DNAJC5 DNAJC6 DNM1L DNMT1 DOCK2 DPP9 DPY19L3 DSCC1 DUS1L DUSP22 DYM E2F3 E2F4 EAPP EBI3 EBP ECE1 ECH1 EDEM1 EDRF1 EEF1B2 EEF1D EEF2 EEIG2 EFHD2 EFL1 EHBP1L1 EHD1 EHD4 EIF1 EIF2AK1 EIF2S2 EIF3B EIF3G EIF3K EIF4A2 EIF4B EIF5A ELAC2 ELP3 EMB EML4 ENO1 ENOSF1 EP400 EPG5 EPN2 EPRS1 ERAP1 ERN1 ERO1B ERP29 ESF1 ESYT2 ETS1 EWSR1 EXOC3 EXOSC10 EYA3 EYA4 EZR FADS1 FAM111A FAM120B FAM193B FAM32A FAM53B FANCI FASN FBXL5 FBXO9 FDFT1 FDPS FEN1 FERMT3 FHIP2A FILIP1 FKBP5 FKBP8 FLII FLNA FLNB FLOT1 FLOT2 FN3KRP FNBP1 FNBP4 FOXN3 FRG1 FUBP1 FUS FXR2 G6PD GAK GALE GALK1 GALNT1 GALNT11 GAPDH GATD3 GBA2 GCH1 GCN1 GDI1 GDI2 GEN1 GET4 GFPT1 GGH GID8 GIGYF2 GLCE GLE1 GLI4 GLT8D1 GLT8D2 GLUL GNA12 GNAS GNL3 GNPTAB GNS GOLGA3 GOLGA4 GOLGA8A GOLGA8B GOLGB1 GOLPH3 GON4L GOSR2 GPALPP1 GPATCH2L GPBP1L1 GPR137 GPRIN3 GPX1 GPX7 GRAMD1C GRAP GRAPL GREB1 GRID2 GRINA GRK2 GRK5 GRN GRSF1 GSE1 GSR GSTA4 GUK1 H1-4 H1-5 H2AZ1 H2BC18 H3C11 H4C11 H4C12 H4C3 H4C4 HAPSTR1 HASPIN HAUS6 HBP1 HBS1L HCLS1 HDAC8 HDC HDDC3 HDLBP HECTD4 HERC4 HEXB HFE HFM1 HIC1 HILPDA HLA-A HLA-B HLA-C HLA-DPB1 HLA-DQA1 HLA-DQB1 HLA-DQB2 HLA-DRA HLA-DRB1 HLA-DRB5 HLA-F HLA-G HLCS HMCN2 HMGN1 HNRNPAB HNRNPC HNRNPH1 HNRNPK HNRNPLL HOMEZ HOOK3 HPS1 HS2ST1 HSP90AA1 HSP90B1 HSPA9 HTR1F HTT HYOU1 IBTK IDE IFFO2 IFI16 IFI27L1 IFNGR2 IFRD2 IKZF1 IKZF3 IL10RB IL21R IL2RB IL4I1 ILF2 ILF3 ILRUN IMPDH2 INCENP INO80E INPP4A INPPL1 INSIG1 IPO5 IPO7 IQCE IQGAP1 IRAK1 IRF3 IRF4 IRGQ ISOC2 ITGAE ITPR1 ITPR3 IVD IVNS1ABP JADE2 JDP2 JMJD1C JMY JOSD1 JRK JTB JUNB KANSL2 KATNBL1 KCTD13 KCTD19 KCTD20 KDM4A KDM4B KDM5B KHDC4 KHSRP KIAA0825 KIF26B KIF4A KIF5C KLC2 KLF13 KLHDC8A KLHL13 KLHL5 KLHL6 KMT2C KPNA2 KPNA3 KPNB1 KRT32 KTN1 LANCL1 LARP1 LAT2 LBHD1 LBR LCP1 LDB1 LDHA LDHB LIN52 LMAN2 LMF1 LNX1 LPCAT1 LRR1 LRRC40 LRRC58 LSAMP LSM11 LSM14A LSP1 LSR LTA4H LTB4R LTBP1 MAD2L2 MAEA MAF1 MALT1 MAMDC2 MAN1A1 MAN1B1 MAP2K2 MAP2K4 MAP3K8 MAP4 MAP4K1 MAP4K4 MAPK1IP1L MAPKAP1 MARCKS MATR3 MAVS MB21D2 MBD1 MBD2 MBD3 MBOAT7 MCAT MCCC2 MCL1 MCM2 MCM3AP MCMBP MCRIP1 MDN1 MED13L MED15 MED26 MED28 MED6 MEF2A MEF2D MELTF METTL26 MFF MFN1 MFN2 MFSD6 MGAT1 MGAT5 MIA2 MIB1 MICAL3 MIDEAS MIF4GD MIIP MIMS1 MKI67 MKKS MKNK2 MLEC MLLT6 MMUT MON1B MORF4L2 MPC2 MRPL20 MRPL23 MRPL28 MRPL3 MRPL36 MRPL38 MRPL39 MRPL48 MRPL51 MRPL9 MRPS10 MRPS15 MRPS28 MSC MSI2 MSL3 MTA1 MTCH1 MTDH MTHFD1L MTHFD2 MTMR2 MTMR3 MTMR4 MTPAP MTR MTRR MXD3 MXI1 MYH10 MYO1C MYO9A MZB1 N4BP2 NACA NACC1 NADSYN1 NAP1L1 NAP1L4 NAXD NAXE NBAS NBEAL1 NBPF19 NBR1 NCALD NCBP2 NCLN NCOA4 NCOR1 NCOR2 NDOR1 NDUFAF5 NDUFB9 NDUFS2 NECAP2 NEK9 NELFA NELFCD NEMF NET1 NFATC2 NFE2L1 NFKB2 NFKBIA NFKBIZ NFS1 NHEJ1 NHP2 NMRAL1 NNT NOL11 NOL9 NOLC1 NOMO3 NONO NOP53 NOP56 NOTCH2 NPEPPS NPM1 NR1H2 NR4A2 NRAS NRDC NSD2 NSMCE2 NT5DC2 NUCKS1 NUCLEOLIN NUDCD3 NUDT1 NUDT21 NUMA1 NUP107 NUP205 NUP210 NUP54 NUP62 ODC1 OGDH OGFR OPA1 OR2V1 ORAI2 ORC4 ORMDL3 OSBPL1A OSER1 OSTF1 OTULIN P2RX4 P4HA1 P4HB PABPC1 PACS1 PACSIN2 PAFAH1B1 PAFAH1B2 PAICS PAK1 PAPOLA PARD3B PARP1 PATZ1 PAX5 PCBD2 PCBP2 PCDH11Y PCGF3 PCM1 PCNP PCNT PDCD11 PDCD6IP PDE4DIP PDE8A PDXDC1 PDXK PEBP1 PELP1 PEX6 PFKL PFKP PFN1 PGAM1 PGK1 PHACTR1 PHF21B PHF6 PHIP PHKB PI4KA PI4KB PID1 PIK3CD PIM3 PIN1 PIP5K1A PITRM1 PKM PKNOX1 PKP4 PLCG2 PLEKHA2 PLEKHH3 PLEKHM2 PLEKHO2 PLIN3 PLOD1 PMM2 PMS2 PNP POGK POGZ POLA1 POLD1 POLE POLR1B POLR1D POLR1F POLR2E POLR2J3 POLR2L POLR3E PPA1 PPEF2 PPIA PPIB PPIP5K2 PPL PPM1F PPM1H PPME1 PPP1CB PPP1R12A PPP1R16B PPP1R9B PPP2CA PPP2R5E PPP3CC PPP4R3B PPP6R1 PPP6R2 PPP6R3 PPWD1 PRC1 PRCC PRELID3B PRKAA1 PRKCB PRKCI PRKCSH PRKD3 PRKDC PRMT2IP PRP4K PRPF19 PRPF3 PRR11 PRRC2B PRRC2C PSMA4 PSMB4 PSMB5 PSMC1 PSMD13 PSMD4 PSMD8 PSME2 PSPC1 PSTK PTBP1 PTBP3 PTCD3 PTCH2 PTGR3 PTMA PTP4A2 PTPN1 PTPN11 PTPN6 PTPRC PTPRD PTPRG PWP2 PYCR1 PYM1 QPRT QTGAL R3HDM4 RAB11FIP3 RAB11FIP4 RAB12 RAB27A RAB33A RAB3IP RAB8A RABGEF1 RABL6 RACGAP1 RACK1 RAD51 RAE1 RAPGEF1 RASAL2 RASSF1 RAVER1 RBL2 RBM12 RBM15 RBM15B RBM17 RBM3 RBM39 RBM5 RBMX RBMX2 RBMXL1 RBSN RCC1 RCC2 RCCD1 RCN1 RECQL4 REEP5 RELB REST RFTN1 RFX5 RGS10 RHOF RIF1 RITA1 RNF10 RNF121 RNF149 RNF213 RNF4 RNMT RO60 ROMO1 RP9 RPL10 RPL10A RPL12 RPL13 RPL14 RPL15 RPL18 RPL19 RPL22 RPL23 RPL23A RPL27 RPL27A RPL29 RPL31 RPL32 RPL34 RPL35A RPL37 RPL37A RPL39 RPL4 RPL41 RPL6 RPL7A RPL9 RPLP0 RPLP2 RPN1 RPN2 RPS11 RPS12 RPS14 RPS16 RPS17 RPS18 RPS23 RPS24 RPS29 RPS3 RPS6 RPS7 RPS8 RPSA RPSA2 RRP1B RSL1D1 RTF1 RUBCNL RUMY2 RUNX1 RUNX3 RUVBL1 RUVBL2 RXRB SAMD4B SANBR SARS2 SART3 SBNO1 SCAMP2 SCAND3 SCAP SDC4 SDHA SEC11C SEC14L1 SEC22B SEC22C SEC31A SEC61B SECISBP2L SEL1L SEPTIN6 SERHL2 SERINC1 SERPINB9 SET SETD5 SFI1 SFXN1 SH2D6 SH3BP2 SH3GL1 SIDT1 SIK2 SIK3 SINHCAF SIPA1 SIRPG SLBP SLC1A4 SLC22A16 SLC25A10 SLC25A22 SLC25A26 SLC25A32 SLC25A43 SLC26A6 SLC27A4 SLC2A4RG SLC30A5 SLC35A4 SLC35F2 SLC37A1 SLC38A2 SLC39A9 SLC4A2 SLC4A7 SLC52A2 SLC7A1 SLCO5A1 SLU7 SMARCA2 SMARCC2 SMG1 SMG6 SMIM35 SMPD4 SMU1 SNF8 SNRNP27 SNRPB SNRPB2 SNRPD3 SNX1 SNX18 SNX29 SNX3 SNX5 SOCS2 SON SOX4 SPAG1 SPATA21 SPG11 SPMIP6 SPN SPPL2A SPTLC2 SQSTM1 SRCAP SRGN SRP68 SRP9 SRRM2 SRRM4 SRSF11 SRSF2 SRSF3 SRXN1 SSB SSR2 SSR4 ST3GAL1 ST3GAL2 ST6GAL1 ST6GALNAC4 STARD4 STAT2 STAT6 STK10 STK17A STK4 STRADA STRBP STS STX17 STX18 STX5 STX6 STX8 SUCLG2 SUFU SUGP1 SUN2 SUPT16H SUPT5H SURF4 SUSD1 SUZ12 SYMPK SYNCRIP SYNE2 SYNE3 SYNGR2 SYNJ2BP-COX16 SYTL3 TACC3 TAF6L TAF8 TAGLN2 TAOK2 TAP1 TAPBP TARS1 TASOR TATDN2 TBC1D1 TBC1D10B TBC1D12 TBC1D16 TBC1D9B TBCC TCFL5 TCOF1 TCP1 TEKT4 TENT4A TEPSIN TEX14 TFEB TGFBRAP1 TGIF2 THOC1 THOC2 THSD4 THTPA TIA1 TICRR TIMELESS TIMM17A TIMM21 TKT TLE4 TLN1 TMED3 TMED9 TMEM123 TMEM127 TMPO TMSB10 TNFAIP3 TNFRSF10A TNFRSF10B TNFRSF13B TNFRSF8 TNIP1 TNIP2 TNPO1 TNPO2 TOMM40 TOMM6 TOP2A TOP3A TOPBP1 TOR1AIP1 TOX4 TPK1 TPM3 TPT1 TRA2A TRA2B TRAF3 TRAF4 TRAM2 TRAPPC9 TREX1 TRIB1 TRIM25 TRIM52 TRMO TRPC4AP TRPM7 TRPV2 TRPV4 TSNARE1 TSNAX TSPAN33 TTC28 TTC7A TTC7B TTF2 TTL TUBA1A TUBA1B TUBGCP6 TXN TXNDC15 TXNL4A TXNRD1 TXNRD2 U2AF2 U2SURP UBA2 UBA52 UBALD2 UBC UBE2E1 UBE2G2 UBE2I UBE2K UBE2R2 UBE2Z UBFD1 UBL4A UBP1 UBQLN1 UBR4 UBTF UBXN1 UBXN2A UFL1 UHMK1 ULK1 UNC45B UQCRC2 UQCRFS1 URAD URB1 USO1 USP19 USP21 USP22 USP34 USP4 USP7 UTP14C UTP18 UVRAG UVSSA VAC14 VASP VAT1 VAV3 VCF1 VEGFA VHL VIM VMA22 VPS13C VPS13D VPS39 VRK1 WASHC1 WBP1L WDR1 WDR11 WDR41 WDR45B WDR46 WEE1 WSB1 WTAP WWC3 XBP1 XPO1 XPO4 XPOT XRCC5 XRN2 XYLT2 YEATS2 YME1L1 YTHDC1 YWHAE YWHAG YY1AP1 ZBED5 ZBTB10 ZBTB25 ZC3H12D ZC3H13 ZC3HAV1 ZC3HC1 ZCCHC3 ZDHHC5 ZFAND5 ZFR ZMIZ1 ZMIZ2 ZNF106 ZNF138 ZNF141 ZNF146 ZNF24 ZNF277 ZNF34 ZNF341 ZNF345 ZNF37A ZNF425 ZNF510 ZNF532 ZNF589 ZNF598 ZNF638 ZNF700 ZNF704 ZNF736 ZNF92 ZRANB1 ZZEF1
Column: 41598_2021_81000_MOESM1_ESM.xlsx-S2_KS1_snp_hg19_multianno-Gene_refGene
Caption: Supplementary Information 1

Genes (372): ABHD14B ACAP2 ACSL1 ACTB ADAM19 ADAR ADCK2 AFF1 AFTPH AGO2 AK2 AKIRIN1 ALDH4A1 ALG2 ANKRD30BL ANKRD33B AP1AR AP3B1 APH1A ARB2A ARF1 ARID5A ARMC9 ARPC1A ARPC5 ASCC3 ASPH ASXL2 ATG16L1 ATP13A3 ATP1B1 ATP2C1 ATP8A1 ATXN7 AZI2 B4GALT1 BHLHE40 BIRC6 BOP1 BRD2 BZW1 C2orf69 C6orf62 CACYBP CAPN2 CAPZA2 CCDC93 CCNI CCSER1 CD164 CD74 CDC42 CDC42SE1 CDCA7L CDK6 CDV3 CGGBP1 CGN CHCHD3 CHD1 CHD1L CLASP2 CLIC4 CLPTM1L CLSTN1 CMC1 CMTM8 CNNM3 COG5 COL6A3 COQ10B COX5B CXXC5 DARS2 DAXX DBR1 DCK DCP2 DCTD DCUN1D4 DDX56 DENND3 DGAT1 DGUOK DIAPH1 DLG1 DNAJC18 DPYSL2 DYNLT1 EBNA1BP2 ECE1 ECPAS ECT2 EEF1A1 EFCAB14 EFHD2 EIF2AK1 EIF2B4 EIF4A2 ELMO1 EMB ENSA EPHA5 ERAP1 ETV5 EXOC2 EYS FAF1 FBXO38 FBXW2 FNTA G3BP2 GHR GIGYF2 GLO1 GNA12 GOLGA4 GOLGB1 GPRIN3 GRID2 GRSF1 GSR H1-2 H2AC11 H2AC17 H2AC21 H2BC21 H3C7 H4C12 H4C4 HADHA HDAC1 HDAC2 HDGF HINT1 HK2 HLA-C HLA-DQB1 HLA-DRA HLA-E HMGXB3 HNRNPH1 HNRNPLL HSPA9 HSPD1 IARS1 IFI16 IL6ST IMMT INO80D INTS1 INTS10 IPO9 IRF4 IRF5 IWS1 KDM5B KIAA0825 KIAA2013 KIF14 KLHL9 LCP2 LMAN2 LRPPRC LSG1 LYRM2 MACF1 MAD2L1 MAP3K5 MAP4 MARCKS MAT2A MB21D2 MBNL1 MCCC2 MCM3 MCM4 MDC1 MECOM MFN2 MGAT4B MKRN2 MOB1A MRFAP1 MRFAP1L1 MRPL14 MRPL36 MRPS9 MTHFD2L MTOR MTRR NBAS NCAPG NCAPG2 NCAPH NCOA1 NDUFA10 NDUFA2 NECAP2 NOL6 NOL9 NOTCH2 NPHP4 NSD2 NUCKS1 NUP210 NUP42 PABPC1 PAICS PANK3 PAPSS1 PARP1 PAX5 PEX13 PHF10 PHF19 PHYKPL PIK3CD PIK3R4 PKP4 PLEKHB2 PM20D2 PNISR PNRC1 POLR2B POLR2D POLR2J3 POMGNT1 PPIE PPM1K PPM1L PPP1R10 PRDM1 PRDM2 PREPL PRKDC PRPF38B PSMD2 PSME4 PTP4A2 PXYLP1 QRICH1 RAB1A RAD21 RAD54L2 RBBP5 RCC1 RCC2 REL RFC1 RFC4 RFTN1 RFX5 RHEX RLF RMDN1 RNF181 RNF4 RNF5 RNPEPL1 RPL15 RPL22 RPL31 RPL5 RPL8 RPL9 RPS23 RPS7 RTN4 RUMY2 RUNX3 RYBP SENP6 SEPTIN7 SERPINB9 SFT2D2 SFXN1 SKP2 SLAIN2 SLC16A1 SLC25A33 SLC25A40 SLC25A44 SLC39A14 SLC5A6 SLC60A2 SMARCA2 SMC2 SMC4 SNX18 SNX3 SOX4 SRGAP2 SRPK1 SRPRB SRRM1 SS18L2 SSR1 ST6GAL1 STARD4 STIL STOML2 STRN SUMF2 SYT11 TACC1 TAF5L TAGLN2 TARDBP TARS2 TASOR TAX1BP1 TBL1XR1 TCP1 TDP2 TET3 TGFBRAP1 TIFA TJP2 TLE1 TLN1 TMEM14B TMEM245 TMEM43 TMEM50A TNFRSF8 TNIP2 TNRC18 TOMM70 TOP2B TOPBP1 TRAM1 TRAPPC12 TRIO TRIP12 TRPS1 TRRAP TTF2 TUBB TXN UBAP1 UBE3C UBR4 UBR5 UBXN7 UCHL5 UHMK1 UQCRQ USP34 UTRN UXS1 VDAC1 VHL WDR1 WDR26 WDR33 WDR43 WDR6 WIPF1 WWC1 XPO7 XRN1 ZBTB35 ZBTB7B ZC3H11A ZC3HAV1 ZFAND5 ZFR ZMIZ2 ZNF12 ZNF639 ZNF746
Column: 41598_2021_81000_MOESM1_ESM.xlsx-S2_KS1_indel_hg19_multianno-Gene_refGene
Caption: Supplementary Information 1

Genes (139): ABCC3 AIRE ALDH3B1 ANKRD65 APLNR AQP7 ARHGEF17 ARHGEF25 CACNA1E CACNA1G CACNA1S CALHM1 CALHM2 CALHM3 CAPN5 CCL22 CD19 CD4 CD7 CD79B CD80 CD82 CEACAM19 CIMAP1C CLCNKA CLCNKB CLU COL11A2 COL7A1 COX6B2 DHRS3 EPB41L1 ESPN EXOC3L4 FCER2 FCGRT FGD2 FGFR3 FOXS1 GCGR GNA15 GNAT1 GPSM1 HR HSPB7 HSPG2 HTR3A HYAL4 ICAM3 IDH2 IL23A IL40 ITGA3 ITGB2 JPH2 JUP KCNMB1 KCNN3 KCNN4 KCNQ2 KIF1A KRT7 KRT79 KRTAP13-4 LAMP3 LAPTM5 LGALS3BP LILRA4 LILRB2 LILRB4 LILRB5 LIMS2 LRP1 LY6D LY86 LYPD2 MAB21L4 MEGF6 MICAL2 MISP MMEL1 MS4A15 MSLN MYO7A NDRG4 NHERF2 NOL4L NPHS1 OCA2 OLAH P2RX1 PALM PDGFB PEAR1 PLA1A PLEKHG5 PPP1R1B PRODH PRR5 PRSS56 PSTPIP1 PTAFR RANBP3L RASSF4 RGS22 RGS4 RS1 S100A1 S100A14 S100A16 S100A3 S100A4 S100P SCARF1 SLAMF1 SLC12A7 SLC2A9 SLC45A3 SMTNL2 SOCS1 SPATA31D1 SPDEF SPOCK2 SPX STAG3 STRA6 TBKBP1 TFF2 TGM5 TMEM273 TNFRSF25 UCN2 UPB1 VPREB3 WFDC5 WNT10B XCL1 XCL2 XPNPEP2
Column: 41598_2021_81000_MOESM1_ESM.xlsx-S3C_0_05padj_2_5-fold-genes
Caption: Supplementary Information 1

Genes (134): ABCC3 AIRE ALDH3B1 APLNR AQP7 ARHGEF25 BGN CACNA1E CACNA1G CALHM1 CALHM2 CALHM3 CAPN5 CCL22 CD19 CD4 CD7 CD79B CD80 CD82 CEACAM19 CEBPE CIMAP1C CLCNKA CLCNKB CLU COL11A2 COL7A1 COX6B2 DHRS3 EBF1 EPB41L1 ESPN FAM174B FCER2 FCGRT FGD2 FGFR3 GARIN5B GNA15 GNAT1 GPSM1 HR HSPB7 HSPG2 HTR3A HYAL4 ICAM3 IGF1 IL23A IL40 IL7 ITGA3 ITGB2 JPH2 JUP KCNMB1 KCNN3 KCNN4 KCNQ2 KLF15 KREMEN2 KRT79 LAMP3 LGALS3BP LILRA4 LILRA6 LILRB2 LILRB4 LRP1 LY6D LY86 LYPD2 MEGF6 MICAL2 MISP MMEL1 MRAS MS4A15 MSLN MYEOV MYO7A NEK6 NHERF2 NOL4L NPHS1 OCA2 OLAH P2RX1 PALM PDE6G PDGFB PLEKHG5 PPP1R1B PRR5 PRSS56 PSTPIP1 PTAFR RANBP3L RASSF4 RGS22 RGS5 RS1 S100A1 S100A14 S100A16 S100A3 S100A4 SCARF1 SCTR SDC3 SLAMF1 SLC12A7 SLC2A5 SLC2A9 SLC45A3 SPATA31D1 SPDEF SPOCK2 SPX STAG3 STRA6 TBKBP1 TFF2 TGM5 TMEM273 TNFRSF25 UCN2 UPB1 VPREB3 WFDC5 WNT10B XCL1 ZP2
Column: 41598_2021_81000_MOESM1_ESM.xlsx-S3D_0_5padj_-2_5-fold-genes
Caption: Supplementary Information 1

Genes (115): ABCC3 AIRE ALDH3B1 APLNR AQP7 ARHGEF25 CACNA1E CACNA1G CALHM1 CALHM2 CALHM3 CAPN5 CCL22 CD19 CD4 CD7 CD79B CD80 CD82 CEACAM19 CIMAP1C CLCNKA CLCNKB CLU COL11A2 COL7A1 COX6B2 DHRS3 EPB41L1 ESPN FCER2 FCGRT FGD2 FGFR3 GNA15 GNAT1 GPSM1 HR HSPB7 HSPG2 HTR3A HYAL4 ICAM3 IL23A IL40 ITGA3 ITGB2 JPH2 JUP KCNMB1 KCNN3 KCNN4 KCNQ2 KRT79 LAMP3 LGALS3BP LILRA4 LILRB2 LILRB4 LRP1 LY6D LY86 LYPD2 MEGF6 MICAL2 MISP MMEL1 MS4A15 MSLN MYO7A NHERF2 NOL4L NPHS1 OCA2 OLAH P2RX1 PALM PDGFB PLEKHG5 PPP1R1B PRR5 PRSS56 PSTPIP1 PTAFR RANBP3L RASSF4 RGS22 RS1 S100A1 S100A14 S100A16 S100A3 S100A4 SCARF1 SLAMF1 SLC12A7 SLC2A9 SLC45A3 SPATA31D1 SPDEF SPOCK2 SPX STAG3 STRA6 TBKBP1 TFF2 TGM5 TMEM273 TNFRSF25 UCN2 UPB1 VPREB3 WFDC5 WNT10B XCL1
Column: 41598_2021_81000_MOESM1_ESM.xlsx-S3E-Shared_in_both_comparisons
Caption: Supplementary Information 1

Genes (19): BGN CEBPE EBF1 FAM174B GARIN5B IGF1 IL7 KLF15 KREMEN2 LILRA6 MRAS MYEOV NEK6 PDE6G RGS5 SCTR SDC3 SLC2A5 ZP2
Column: 41598_2021_81000_MOESM1_ESM.xlsx-S3E-Unique_to_KIS1_EBF1_DOX_vs_KIS-1_empty_DOX
Caption: Supplementary Information 1

Genes (24): ANKRD65 ARHGEF17 CACNA1S EXOC3L4 FOXS1 GCGR IDH2 KIF1A KRT7 KRTAP13-4 LAPTM5 LILRB5 LIMS2 MAB21L4 NDRG4 PEAR1 PLA1A PRODH RGS4 S100P SMTNL2 SOCS1 XCL2 XPNPEP2
Column: 41598_2021_81000_MOESM1_ESM.xlsx-S3E-Unique_to_KIS-1_EBF1_-DOX
Caption: Supplementary Information 1

Genes (479): ABCB5 ACO1 ACTBL2 ACTL6A ADAMTS17 ADARB1 ADCY9 AKR1E2 ALB ALCAM ANKRD36B ANO2 ANXA2 APMAP APOBEC3B APOC3 ARG1 ARHGAP5 ARHGAP6 ARHGEF1 ASB16 ASH2L ATF6 ATP5F1A ATP5F1C ATP5PO AZGP1 BASP1 BCAP31 BCLAF1 BDH1 BIRC2 BLMH BMX BPIFB4 BRD2 BSG C17orf58 C19orf47 C1orf174 C9 CANX CBX3 CBX8 CCAR2 CCNE1 CD300LF CDC5L CDCA8 CDH17 CDH9 CDSN CELF1 CELSR1 CENPB CENPC CENPV CEP170B CHD8 CHTOP CKAP2 CLCN6 CNOT6L COIL COL1A2 COL28A1 COMP COX4I1 CREG1 CSRNP2 CSTA CTC1 DCD DDB1 DDOST DDX17 DDX21 DDX3X DDX5 DDX52 DHRS7 DHX9 DIDO1 DMBT1 DNAH1 DNAH14 DNAH6 DNAJC18 DNAJC28 DNMT3A DNTT DPY30 DSC1 DSG1 DSP EEF1A1 EFCAB14 EFTUD2 EHMT1 EIF6 ELAVL1 ENKD1 ENTREP1 ESYT1 EWSR1 FBL FBN1 FBN2 FER FLG2 FN1 FRAS1 FUS FYTTD1 GALNT5 GALNT7 GAPDH GATAD2B GBP2 GLYR1 GNAI2 GP2 GRN GTF2E1 H1-2 H1-5 H2AC18 H2AC21 H2AC6 H2AZ2 H2BC12 H2BC14 H2BC3 H3-4 HADHB HAUS4 HCFC1 HCFC2 HDAC2 HEATR5B HECTD1 HELZ2 HEPN1 HGFAC HLA-DRA HLA-DRB1 HLCS HMBOX1 HNRNPA1 HNRNPA2B1 HNRNPA3 HNRNPAB HNRNPC HNRNPDL HNRNPH1 HNRNPH3 HNRNPK HNRNPM HNRNPR HNRNPU HNRNPUL1 HNRNPUL2 HPR HRNR HSP90AA1 HSPA1L HSPA9 HSPD1 HTR3D HYOU1 IFT80 IGLL5 IGSF10 ILF3 INTS1 ISCA1 ITGB5 JUP KAT14 KAT2A KCNQ4 KCNV2 KHSRP KIF1B KIF22 KIF23 KMT2A KPLCE KPNB1 KREMEN2 LACTB LAMA3 LAMB1 LAS1L LHFPL4 LMAN2 LMNB1 LRP1 LRP1B LRP2 LRP8 LRRC59 LTBP4 LTF MACROH2A1 MAGEL2 MANSC1 MARCO MBIP MEGF6 METTL16 MIPOL1 MIS18BP1 MKI67 MMP17 MPHOSPH10 MRPS26 MT2A MTDH MTMR14 MTR MTREX MUC5AC MUC5B MUC7 MUSK NBPF4 NEDD8 NEFM NELL1 NFXL1 NIPAL3 NLRP4 NOL9 NOLC1 NOP56 NOP58 NOTCH2 NR2E3 NUCB1 NUCLEOLIN NUP210 NUP98 NUSAP1 ODAD1 OR51B6 OR52E4 OR52E5 P2RY13 P4HA1 PAF1 PANK2 PARP1 PAX5 PBRM1 PBXIP1 PCBP2 PCDH7 PCLO PDCL3 PDE4D PDIA3 PELP1 PGAM5 PHB2 PHF12 PI4KA PIAS4 PIGR PITPNM2 PKLR PLA2G10 PNLIPRP2 PNN PNPLA6 POLDIP3 POLR1A POLR1E POLR2A POLR2B POLR2C POP5 POR PPARD PPARGC1A PPP1CC PRDX1 PRKAG3 PRMT1 PRPF19 PRPF4 PRPF8 PRR4 PRSS3 PTBP2 PTGER4 PTPDC1 PXDN RAB11A RAB1B RAB27A RAE1 RAP1A RASGEF1A RB1 RBBP4 RBBP7 RBM14 RBM22 RBM4 RBM8A RBMX RFC2 RFC4 RFC5 RFX5 RHOJ RING1 RIPK4 RNASE1 RNF216 ROCK1 RPL11 RPL13 RPL13A RPL17 RPL23A RPL24 RPL27A RPL35A RPL4 RPL7A RPL8 RPLP0 RPLP2 RPN1 RPN2 RPS10 RPS11 RPS12 RPS14 RPS15A RPS16 RPS18 RPS2 RPS20 RPS25 RPS27A RPS3 RPS3A RPS4X RUNX1 RUNX3 RUVBL1 RUVBL2 S100A7 S100A8 S100A9 SAMD1 SAP18 SARNP SCARA5 SCN7A SEMA4D SERPINB12 SESN2 SF1 SF3A1 SF3B1 SF3B2 SF3B4 SFXN1 SGO2 SH3BP2 SHROOM3 SIGLEC7 SLC16A1 SLC1A4 SLC1A5 SLC25A3 SLC25A5 SLC2A11 SLC4A10 SLPI SMARCA5 SMARCC2 SNRNP40 SNRPB SNRPD3 SNRPE SON SORL1 SPAM1 SPCS3 SQSTM1 SRI SRSF10 SRSF7 SSTR4 STATH STOML2 STT3A SULT1B1 SURF4 SYNE1 SYT15 TAF1 TAF10 TAF12 TAF15 TAF2 TAF3 TAF4 TAF5 TAF6 TAF7 TAF8 TAF9 TAF9B TAGAP TAPBP TAS2R20 TBC1D30 TBPL2 TCEA1 TCOF1 TFRC TGM3 THNSL2 THRAP3 TIAL1 TIGD1 TLL1 TMPO TMX1 TNC TNFRSF14 TNFRSF8 TNXB TOP2A TOP3B TOR1AIP1 TRA2A TRA2B TRHDE TRIM28 TRIM33 TTC1 TTLL10 TTN TUBA1B TUBB TUBB4B TWSG1 UBTF UQCRC1 VDAC1 VMO1 VPS11 VWCE VWF WDR18 WDR5 WDR76 WNT2 WNT3A WRAP73 XAB2 XPC YEATS2 YTHDC1 YWHAG ZCCHC4 ZNF174 ZNF177 ZNF281 ZNF326 ZNF592 ZNF814
Column: 41598_2021_81000_MOESM1_ESM.xlsx-S4_Unique_Peptide_Counts-Alternate_ID
Caption: Supplementary Information 1

Genes (87): ACTB ADAR ALB APOBEC3B ATP5F1B C19orf47 CBX8 CENPC CKAP2 DDX17 DDX5 DHX15 DSC1 DSG1 EEF1A1 EFTUD2 FBL FYTTD1 H1-2 H2AC18 H2BC14 H3-4 H4C8 HLA-B HLA-DQB1 HLA-DRB1 HNRNPA2B1 HNRNPAB HNRNPC HNRNPD HNRNPF HNRNPH1 HNRNPM HNRNPR HNRNPU HNRNPUL2 HSP90AB1 HSPA5 HSPA8 HSPA9 HSPD1 IGLL5 ILF2 ILF3 KIF22 KIF23 KMT2A LMNB1 MATR3 MEN1 MKI67 NOP56 NUMA1 PARP1 PAX5 PCBP1 PRMT1 RACGAP1 RAE1 RBBP5 RBM14 RBMX RFC3 RIOX1 RPL13 RPL8 RPS18 RPS27A RPS3 RPS3A RPS6 RUVBL1 RUVBL2 SFPQ SMARCA5 TAF1 TAF2 TAF4 TAF5 TAF6 TAF9 TIGD1 TUBA1B TUBB WDR76 ZNF174 ZNF326
Column: 41598_2021_81000_MOESM1_ESM.xlsx-S4_Pax5_interactors-all_interactors
Caption: Supplementary Information 1

Genes (21): ADAR APOBEC3B CBX8 CENPC CKAP2 DHX15 EFTUD2 H3-4 HNRNPU HNRNPUL2 HSP90AB1 ILF2 KMT2A PARP1 RBBP5 RBM14 RPS27A RPS3A TAF5 TAF6 ZNF326
Column: 41598_2021_81000_MOESM1_ESM.xlsx-S4_Pax5_interactors-1_5x_Increased_Pax5_binding_DOX
Caption: Supplementary Information 1

Genes (30): CBX8 DDX17 DDX5 EEF1A1 EIF4A3 H4C8 HNRNPD HNRNPU ILF2 ILF3 KMT2A MEN1 PARP1 PAX5 RBBP5 RBM14 RBMX RPS3 RUVBL1 RUVBL2 SFPQ SMARCA5 TAF1 TAF2 TAF4 TAF5 TAF6 TAF9 ZNF174 ZNF326
Column: 41598_2021_81000_MOESM1_ESM.xlsx-S4_Panther_-_all_Interactors-transcription_DNA-templated
Caption: Supplementary Information 1

Genes (8): KMT2A RBBP5 RUVBL1 RUVBL2 TAF1 TAF4 TAF6 TAF9
Column: 41598_2021_81000_MOESM1_ESM.xlsx-S4_Panther_-_all_Interactors-MLL1_complex
Caption: Supplementary Information 1

Genes (16): DDX17 DDX5 DHX15 EFTUD2 EIF4A3 HNRNPA2B1 HNRNPC HNRNPD HNRNPF HNRNPH1 HNRNPM HNRNPR HNRNPU PCBP1 RBMX SFPQ
Column: 41598_2021_81000_MOESM1_ESM.xlsx-S4_Panther_-_all_Interactors-mRNA_splicing_via_spliceosome
Caption: Supplementary Information 1

Genes (14): ADAR APOBEC3B CBX8 DHX15 EFTUD2 HNRNPU HNRNPUL2 HSP90AB1 ILF2 PARP1 RBM14 RPS27A RPS3A ZNF326
Column: 41598_2021_81000_MOESM1_ESM.xlsx-S4_Panther_-_Increased_binding-RNA_binding
Caption: Supplementary Information 1

Genes (11): ADAR CENPC H3-4 HNRNPU ILF2 KMT2A PARP1 RBBP5 TAF5 TAF6 ZNF326
Column: 41598_2021_81000_MOESM1_ESM.xlsx-S4_Panther_-_Increased_binding-DNA_binding
Caption: Supplementary Information 1

Genes (12): CBX8 CKAP2 HNRNPU ILF2 KMT2A PARP1 RBBP5 RBM14 RPS27A TAF5 TAF6 ZNF326
Column: 41598_2021_81000_MOESM1_ESM.xlsx-S4_Panther_-_Increased_binding-Regulation_of_transcription_DNA_templated
Caption: Supplementary Information 1

Paper: PMC7810865
